Source: Rummagene, which extracts columns of genes from supplementary tables. Genes are given as human symbols even where the study used another organism, and not in the table's order.

Genes (5): NCOA4, PCM1, PTCH2, TRIM24, TRIM33
Column: v1.xml-TABLE_1-Sample_1

Paper: PMC13713623
